Paper: PMC9298982
Source: Rummagene, which extracts columns of genes from supplementary tables. Genes are given as human symbols even where the study used another organism, and not in the table's order.

Column: DataSheet_1.xlsx-Table_S1-Unnamed_3
Caption: studies, we established a mutational landscape of the important genes in DLBCL (Figure 7A, **Supplementary Table S11**)  Gene alterations in the TMUCIH validation cohort  Click here for additional data file
Genes (297): ABCA7 ACTB ACTG1 ADAP1 ADCK2 ADORA2A AICDA AK3 ANKRD11 AP3D1 APOBEC3C APOBEC3F ARHGAP30 ARID1A ARID1B ARID5A ARID5B ATM ATR B2M B3GNT7 BBC3 BCL10 BCL11A BIRC3 BIRC6 BRAF BRCA2 BTG1 BTG2 BTK BTLA BTNL8 CACNA1I CALR CARD11 CCND3 CD274 CD276 CD28 CD47 CD58 CD70 CD79B CD80 CD86 CDC42BPB CDKN2A CDKN2B CELSR2 CEP164 CHRNA7 CHRNG CIITA CILP2 CLIP3 COX19 CPEB2 CREB3 CREBBP CRHBP CS CSMD1 CSNK1A1 CTLA4 CXCR4 DCHS1 DDX3X DGKZ DHX40 DMXL1 DNAI1 DNMT3A DTX1 DUSP2 EBF1 ECE2 ENTREP3 EP300 EPPK1 ETS1 ETV6 EZH2 FAM186A FAM219B FAM47C FAR2 FAS FBN3 FBXW7 FCRL1 FGL1 FLG2 FLNC FLOT2 FOXO1 FOXP3 FUT6 FZD10 GABBR1 GAGE2B GAREM1 GLIS3 GNA13 GNAS GRIA1 GRIN2D H1-2 H1-3 H1-4 H2AC17 HAVCR2 HOXA3 HRAS HS1BP3 ICOS ICOSLG ID3 IDH1 IDH2 IDO1 IGLL5 IGSF3 INSL4 IRAK1 IRF4 IRX3 ITPKB ITPR3 JAK2 JAK3 KDM5A KIT KLF2 KLHL14 KMT2C KMT2D KPNB1 LAG3 LAMC3 LGALS9 LILRA1 LILRA2 LILRA5 LILRA6 LRP1 LRP1B LYN MAP1A MCL1 MDM2 MDM4 MEF2B MFHAS1 MFSD12 MPDZ MPEG1 MRC2 MSL2 MTCL1 MUC17 MUC4 MYBPC3 MYLK2 MYO15A MYO18A MYOM2 NBEAL2 NBPF12 NEFL NES NEU4 NF1 NFKB1 NFKB2 NHSL1 NOD1 NOTCH1 NOTCH2 NOVA2 NR2F1 NT5E NUMBL OR10A2 OSBPL3 PAX5 PCDH17 PCGF2 PCNA PDCD1 PDCD1LG2 PDGFRB PIK3CA PIM1 PLCG2 PLD2 PLEC PLK1 POGZ POU2F2 POU4F3 PRDM1 PRG4 PRKCB PRKCD PTEN PTPN1 PTPN23 PTPRD RCL1 REC8 RELN REM1 RFTN1 RNF10 RNF216 ROBO1 ROBO2 RREB1 RRM2 RSBN1 SBSN SCRIB SEMA6D SETD1B SETD5 SETDB1 SGK1 SHMT1 SIPA1L3 SIRPA SLC1A1 SMC1A SOBP SOCS1 SPATA31C1 SPEN SPMAP2 SPTBN1 SRCIN1 SRGAP3 STAT3 STAT6 SYK TBL1XR1 TCF3 TCHH TET2 TIGIT TLN2 TMEM184A TMEM270 TMEM63A TMSB4X TNFAIP3 TNFRSF14 TNFRSF18 TNFRSF4 TNFRSF9 TNFSF14 TNFSF18 TNFSF4 TNFSF9 TNXB TP53 TP63 TP73 TRAF2 TRAF5 TRIB3 TRIM56 TSHZ3 TSR1 TTN TUBA3C UBE3B UGT1A1 UGT1A8 USP27X VSIR WNK2 WNT10B ZAP70 ZFAT ZFP36L1 ZIC2 ZNF235 ZNF343 ZNF385A ZNF585A ZNF585B ZNF608 ZNF646 ZNF672 ZNF783 ZNF785 ZNF814

Column: DataSheet_1.xlsx-Table_S2-Unnamed_1
Genes (286): ABCA7 ACTB ACTG1 ADAP1 ADCK2 ADORA2A AICDA AK3 ANKRD11 AP3D1 APOBEC3C APOBEC3F ARHGAP30 ARID1A ARID1B ARID5A ARID5B ATM ATR B2M B3GNT7 BBC3 BCL10 BCL11A BCL2 BCL6 BIRC3 BIRC6 BRAF BRCA2 BTG1 BTG2 BTK BTNL8 CACNA1I CALR CARD11 CCND3 CD274 CD276 CD28 CD47 CD58 CD70 CD79B CD80 CD86 CDC42BPB CDKN2A CELSR2 CEP164 CHRNA7 CHRNG CIITA CILP2 CLIP3 COX19 CPEB2 CREB3 CREBBP CRHBP CSMD1 CSNK1A1 CXCR4 DCHS1 DDX3X DGKZ DHX40 DMXL1 DNAI1 DNMT3A DTX1 DUSP2 EBF1 ECE2 ENTREP3 EP300 EPPK1 ETS1 ETV6 EZH2 FAM186A FAM47C FAR2 FAS FBN3 FBXW7 FCRL1 FGL1 FLG2 FLNC FLOT2 FOXO1 FOXP3 FUT6 FZD10 GABBR1 GAREM1 GLIS3 GNA13 GNAS GRIA1 GRIN2D H1-2 H1-3 H1-4 H2AC17 HAVCR2 HOXA3 HS1BP3 ICOSLG ID3 IDH1 IDH2 IDO1 IGLL5 IGSF3 INSL4 IRAK1 IRF4 IRX3 ITPKB ITPR3 JAK2 JAK3 KDM5A KIT KLF2 KLHL14 KMT2C KMT2D KPNB1 LAG3 LAMC3 LGALS9 LILRA1 LILRA2 LILRA5 LILRA6 LRP1 LRP1B LYN MAP1A MCL1 MDM2 MEF2B MFHAS1 MFSD12 MPDZ MPEG1 MRC2 MSL2 MTCL1 MUC17 MUC4 MYBPC3 MYC MYD88 MYLK2 MYO15A MYO18A MYOM2 NBEAL2 NEFL NES NEU4 NF1 NFKB1 NFKB2 NHSL1 NOD1 NOTCH1 NOTCH2 NOVA2 NT5E NUMBL OR10A2 OSBPL3 PAX5 PCDH17 PCGF2 PDCD1 PDCD1LG2 PDGFRB PIK3CA PIM1 PLCG2 PLD2 PLEC PLK1 POGZ POU2F2 POU4F3 PRDM1 PRG4 PRKCB PRKCD PTEN PTPN1 PTPN23 PTPRD RCL1 REC8 RELN REM1 RFTN1 RNF10 RNF216 ROBO1 ROBO2 RREB1 RRM2 RSBN1 SBSN SCRIB SEMA6D SETD1B SETD5 SETDB1 SGK1 SHMT1 SIPA1L3 SIRPA SLC1A1 SOBP SOCS1 SPATA31C1 SPEN SPMAP2 SPTBN1 SRCIN1 SRGAP3 STAT3 STAT6 SYK TBL1XR1 TCF3 TCHH TET2 TIGIT TLN2 TMEM184A TMEM270 TMEM63A TMSB4X TNFAIP3 TNFRSF14 TNFRSF18 TNFRSF4 TNFRSF9 TNFSF14 TNFSF18 TNFSF9 TNXB TP53 TP63 TP73 TRAF2 TRAF5 TRIB3 TRIM56 TSHZ3 TSR1 TTN TUBA3C UBE3B UGT1A1 USP27X WNK2 WNT10B XPO1 ZAP70 ZFAT ZFP36L1 ZIC2 ZNF235 ZNF343 ZNF385A ZNF585A ZNF585B ZNF608 ZNF646 ZNF672 ZNF783 ZNF785 ZNF814

Column: DataSheet_1.xlsx-Table_S3-Supplementary_Table-S3_Epigenetic_related_genes_from_GeneCards_with_relevance_scores_0_5
Genes (2023): ABCA1 ABCA4 ABCB1 ABCB4 ABCC1 ABCC8 ABCG2 ABL1 ABO ACAT1 ACE ACE2 ACHE ACSS2 ACTB ACTG1 ACTL6A ACVR2A ADA ADAM19 ADAM23 ADAM33 ADAMTS10 ADAMTS18 ADAMTS4 ADAMTS5 ADAMTS9 ADCYAP1 ADGRB1 ADIPOQ ADNP ADRB2 ADRB3 AEBP2 AFF1 AFF4 AFP AGO2 AGR2 AHCY AHDC1 AHR AHRR AICDA AIFM1 AIRE AJAP1 AKAP12 AKT1 AKT2 ALB ALDH1A1 ALDH1L1 ALDH2 ALK ALKBH3 ALKBH5 ALOX15 ALPL ALX4 AMER1 ANAPC1 ANG ANGPTL4 ANKK1 ANO1 ANXA2 ANXA5 APAF1 APC APCDD1 APEX1 APOBEC1 APOBEC2 APOBEC3A APOBEC3C APOBEC3F APOE APOL2 APOL4 APP AR ARC AREG ARG1 ARHGEF11 ARHGEF19 ARID1A ARID1B ARID3B ARID4A ARID4B ARMC5 ASCL1 ASCL2 ASF1A ASH1L ASH2L ASIP ASNS ASS1 ASXL1 ASXL2 ASXL3 ATAD2 ATF3 ATF4 ATM ATOH1 ATP10A ATP2A2 ATP2A3 ATRX ATXN2 AURKA AURKB AURKC AXIN1 AXIN2 AXL B2M BACC1 BACE1 BACH2 BAD BAGE BAHD1 BAK1 BAP1 BARD1 BAX BAZ1A BAZ1B BAZ2A BCAR1 BCL11A BCL11B BCL2 BCL2L1 BCL2L11 BCL6 BCL6B BCOR BCORL1 BCR BDNF BECN1 BEX1 BEX2 BGLAP BGN BIK BIN1 BIRC5 BMAL1 BMI1 BMP2 BMP6 BMPR2 BNC1 BNIP3 BOLL BPTF BRAF BRCA1 BRCA2 BRD1 BRD2 BRD3 BRD4 BRD7 BRD9 BRINP1 BRMS1 BRPF1 BTD BTG4 BTNL2 BTRC BUB1 BUB1B C11orf21 C1GALT1C1 CACNA1A CACNA1C CACNA1G CADM1 CALCA CALR CAPN3 CARM1 CARS1 CASP3 CASP7 CASP8 CASP9 CASR CASZ1 CAV1 CAV2 CAV3 CAVIN3 CBFB CBL CBS CBX1 CBX2 CBX3 CBX4 CBX5 CBX7 CBX8 CCAR1 CCAR2 CCDC8 CCL20 CCN2 CCN4 CCNA1 CCNA2 CCNB1 CCND1 CCND2 CCNG1 CCNH CCNT1 CCR4 CCR5 CCR6 CCR7 CD177 CD19 CD24 CD244 CD274 CD276 CD33 CD34 CD38 CD4 CD40 CD40LG CD44 CD5 CD7 CD70 CD79B CD80 CD81 CD82 CD8A CD9 CDA CDC25A CDC42 CDC5L CDC6 CDH1 CDH11 CDH13 CDH2 CDH3 CDH4 CDH6 CDK1 CDK2 CDK20 CDK2AP1 CDK4 CDK5 CDK5R1 CDK6 CDK7 CDK8 CDK9 CDKN1A CDKN1B CDKN1C CDKN2A CDKN2B CDKN2C CDKN3 CDO1 CDX1 CDX2 CDYL CEBPA CEBPB CEBPD CEBPZ CELF2 CEND1 CENPA CENPB CENPC CENPE CENPH CFAP47 CFLAR CFTR CGA CGGBP1 CGN CHAF1A CHAF1B CHAMP1 CHD1 CHD3 CHD4 CHD5 CHD6 CHD7 CHD8 CHEK1 CHEK2 CHFR CHI3L1 CHML CHRM1 CHRNA7 CHRNB4 CHTOP CHUK CIART CIITA CISH CLCA2 CLDN1 CLDN11 CLDN4 CLDN6 CLOCK CLPX CLU CMKLR2 CNBP CNMD CNR1 CNTN2 COBL COL1A1 COL2A1 COL6A1 COL7A1 COL9A1 COMT COPG2 COTL1 COX7A1 CPT1A CRABP1 CRABP2 CREB1 CREB3L1 CREB5 CREBBP CREBZF CREM CRH CRHR1 CRP CRTC1 CRY1 CRYAA CRYBG1 CRYM CSE1L CSF1 CSF1R CSF2 CSF3 CSF3R CSMD1 CST3 CST6 CSTA CSTB CTAG1B CTBP1 CTBP2 CTCF CTCFL CTLA4 CTNNA1 CTNNB1 CTSB CTTN CUL4B CUL7 CXADR CXCL10 CXCL12 CXCL14 CXCL8 CXCR4 CXXC1 CXXC4 CXXC5 CYB5R2 CYCS CYGB CYLD CYP11B2 CYP19A1 CYP1A1 CYP1A2 CYP24A1 CYP27B1 CYP2A6 CYP2C19 CYP2C9 CYP2D6 CYP2E1 CYP3A4 CYP7A1 DAB2 DAB2IP DACH1 DACT1 DACT2 DACT3 DAOA DAP DAPK1 DAXX DAZL DCC DCLK1 DDAH2 DDB1 DDB2 DDIT3 DDX10 DDX11 DDX17 DDX21 DDX3X DDX5 DDX6 DEFB4A DEK DES DHX36 DICER1 DIDO1 DIMT1 DIO3 DIRAS3 DKK1 DKK2 DKK3 DLC1 DLEC1 DLGAP4 DLK1 DLX3 DMD DNAH8 DNMT1 DNMT3A DNMT3B DNMT3L DOT1L DPP6 DPPA2 DPPA3 DPPA4 DPPA5 DPY30 DPYD DRD1 DRD2 DRD3 DRD4 DRD5 DSC3 DUSP1 DUSP10 DUSP2 DUSP22 DUSP4 DUX4 DUXA DVL1 DYNC1I2 DYSF E2F1 E2F2 E2F3 EAF2 EBF1 EBF3 EBI3 EDN1 EDN2 EDN3 EDNRB EED EFEMP1 EFNA5 EGF EGFL7 EGFR EGR1 EGR2 EHMT1 EHMT2 EIF3F EIPR1 ELF5 ELOB ELOVL2 ELOVL5 EMD EMP3 EMSY EMX2 EN1 EN2 ENC1 ENG ENO1 EOMES EP300 EPAS1 EPB41L3 EPC1 EPCAM EPHA1 EPHA5 EPHB3 EPHB4 EPHX1 ERAS ERBB2 ERBB4 ERCC2 ERCC3 ERCC5 ERCC6 EREG ERF ERG ERH ERRFI1 ERVW-1 ESR1 ESR2 ESRP1 ESRRA ETNK1 ETS1 ETS2 ETV6 ETV7 EVL EWSR1 EXT1 EYA4 EZH1 EZH2 F3 FADS2 FAM149A FAM50B FAS FASN FAT1 FBL FBLN1 FBP1 FBXO22 FBXW7 FCGR3A FEN1 FFAR3 FGF19 FGF2 FGF20 FGF4 FGFR1 FGFR2 FGFR3 FGFR4 FH FHIT FHL1 FKBP4 FKBP5 FKRP FLI1 FLT1 FLT3 FLT4 FMOD FMR1 FN1 FOLH1 FOS FOXA1 FOXA2 FOXD3 FOXF1 FOXG1 FOXK1 FOXK2 FOXM1 FOXO3 FOXP1 FOXP2 FOXP3 FRG1 FRG2 FRMD4A FRZB FTO FURIN FXN FYN G6PC1 G6PD GABRA1 GABRB1 GABRB2 GABRB3 GAD1 GADD45A GADD45G GAL GALC GALR1 GAPDH GARIN3 GAST GATA1 GATA2 GATA3 GATA4 GATA5 GATA6 GATAD1 GATAD2A GATAD2B GBA1 GDNF GFAP GFI1 GFI1B GH1 GHRH GHRL GHSR GJA1 GKN1 GKN2 GLI1 GLMN GLS GLUL GLYR1 GMPS GNAS GNE GNG7 GNMT GPC3 GPR26 GPT GPX1 GPX3 GRB10 GRB7 GREB1 GRHL2 GRIA2 GRIN1 GRIN2A GRIN2B GRM2 GSK3B GSN GSTM1 GSTM2 GSTM3 GSTO1 GSTP1 GSTT1 GTF2H1 GTF2H2 GTF2H3 GTF2H4 GTF2H5 GTF2I GZMB H1-0 H1-3 H1-4 H2AB1 H2AC1 H2AC11 H2AC12 H2AC13 H2AC14 H2AC15 H2AC16 H2AC17 H2AC18 H2AC19 H2AC20 H2AC21 H2AC25 H2AC4 H2AC6 H2AC7 H2AC8 H2AJ H2AX H2AZ1 H2AZ2 H2BC1 H2BC10 H2BC11 H2BC12 H2BC12L H2BC13 H2BC14 H2BC15 H2BC17 H2BC18 H2BC21 H2BC26 H2BC3 H2BC4 H2BC5 H2BC6 H2BC7 H2BC8 H2BC9 H3-3A H3-3B H3-4 H3-5 H3-7 H3C1 H3C10 H3C11 H3C12 H3C13 H3C14 H3C15 H3C2 H3C3 H3C4 H3C6 H3C7 H3C8 H3Y1 H3Y2 H4C1 H4C11 H4C12 H4C13 H4C14 H4C15 H4C2 H4C3 H4C4 H4C5 H4C6 H4C8 H4C9 HAAO HACE1 HAT1 HAVCR2 HAX1 HBB HBE1 HBG1 HCFC1 HDAC1 HDAC10 HDAC11 HDAC2 HDAC3 HDAC4 HDAC5 HDAC6 HDAC7 HDAC8 HDAC9 HDGFL2 HELLS HEMK2 HES1 HGF HHIP HIC1 HIF1A HIF1AN HIF3A HIGD1A HILPDA HINT1 HIRA HK2 HLA-A HLA-B HLA-C HLA-DQB1 HLA-DRB1 HLA-DRB5 HLA-G HLCS HLTF HMCES HMGA1 HMGA2 HMGB1 HMOX1 HNF1A HNF1B HNF4A HNRNPA1 HNRNPA2B1 HNRNPAB HNRNPK HNRNPL HNRNPR HOPX HOXA1 HOXA10 HOXA11 HOXA4 HOXA5 HOXA9 HOXB13 HOXB3 HOXB4 HOXB7 HOXC10 HP1BP3 HRAS HRK HS3ST2 HSD11B2 HSD17B10 HSF1 HSP90AA1 HSP90AB1 HSPA1A HSPA2 HSPA4 HSPA5 HSPA8 HSPA9 HSPB1 HTATIP2 HTR1A HTR1B HTR2A HTR2C HTRA1 HTT HYAL1 ICAM1 ID1 ID4 IDH1 IDH2 IDO1 IFI16 IFI27 IFITM1 IFNA1 IFNA2 IFNB1 IFNG IFNK IGF1 IGF1R IGF2 IGF2BP1 IGF2BP2 IGF2BP3 IGF2R IGFBP1 IGFBP3 IGFBP4 IGFBP5 IGFBP7 IGFBPL1 IKBKG IKZF1 IKZF3 IL10 IL13 IL15 IL17A IL1A IL1B IL2 IL20 IL21 IL23A IL27 IL2RA IL3 IL32 IL4 IL5 IL6 IL6R ILF2 ILF3 ILK INA ING1 INHA INHBA INS INS-IGF2 INTS2 IQGAP1 IRAK1 IRF1 IRF4 IRF5 IRF7 IRF8 IRS1 IRS2 IRX1 ISL1 ITGA1 ITGA2 ITGA4 ITGA9 ITGB1 ITGB4 ITIH5 JAG1 JAK1 JAK2 JAK3 JARID2 JMJD1C JMJD6 JUN JUNB JUND JUP KANSL1 KANSL3 KAT14 KAT2A KAT2B KAT5 KAT6A KAT6B KAZALD1 KCNH2 KCNJ11 KCNQ1 KCTD13 KDM1A KDM1B KDM2A KDM2B KDM3A KDM4A KDM4B KDM4C KDM5A KDM5B KDM5C KDM6A KDM6B KDM8 KDR KEAP1 KHDC1L KHDC3L KHDRBS1 KIR3DL1 KISS1 KIT KL KLF1 KLF11 KLF14 KLF2 KLF3 KLF4 KLF5 KLF6 KLK10 KLLN KLRK1 KMT2A KMT2B KMT2C KMT2D KMT5A KMT5B KMT5C KRABD4 KRAS KRT13 KRT18 KRT19 KRT8 L3MBTL1 LAMB3 LAMC2 LARP7 LARS2 LASP1 LATS1 LATS2 LCK LCN2 LCT LDB3 LDLR LDOC1 LEF1 LEP LEPR LEUTX LGALS3 LGALS7 LGI1 LHX2 LHX6 LIF LIG4 LIN28A LMNA LMNB1 LOC102724334 LOX LOXL1 LOXL2 LPL LPP LRIF1 LRP1B LRRC3B LRRC56 LRRTM1 LRWD1 LTA LTF LUC7L2 MACROH2A1 MACROH2A2 MAD2L2 MAGEA1 MAGEA3 MAGEC2 MAL MAOA MAOB MAP1B MAP2K1 MAP3K14 MAPK1 MAPK10 MAPK14 MAPK3 MAPK8 MAPT MARVELD1 MAT2A MAX MBD1 MBD2 MBD3 MBD3L2 MBD3L4 MBD3L5 MBD4 MBD5 MBOAT7 MC4R MCAM MCL1 MCM2 MCPH1 MDM2 MECOM MECP2 MED1 MED12 MED15 MED19 MED23 MED25 MED26 MEF2A MEF2C MEF2D MEGF10 MEN1 MEST MET METTL4 MFN2 MGA MGAT3 MGMT MICA MICB MIEF1 MIEF2 MIER1 MKI67 MKRN3 MLH1 MLLT1 MLLT10 MLLT3 MMACHC MMP1 MMP11 MMP13 MMP14 MMP2 MMP3 MMP7 MMP9 MNAT1 MORC1 MORC2 MORF4L1 MPHOSPH8 MPO MRE11 MRPL23 MRTFA MS4A1 MSH2 MSH6 MSRA MSRB1 MSTN MSX1 MT-ND1 MT1E MT1G MT2A MTA1 MTA2 MTA3 MTDH MTF2 MTHFR MTO1 MTOR MTR MTRR MTSS1 MTUS1 MUC2 MUC4 MUC5AC MUC5B MUC6 MX1 MXD1 MYB MYBBP1A MYC MYCBP2 MYCN MYD88 MYEOV MYF5 MYH11 MYLK MYO18B MYO1C MYOCD MYOD1 MYOG MYOT MYSM1 NAA40 NAMPT NANOG NAP1L4 NAP1L5 NAT2 NCAM1 NCOA1 NCOA6 NCOR1 NCOR2 NDN NDRG1 NDRG2 NEIL1 NES NEUROG1 NF1 NF2 NFATC1 NFE2L2 NFIA NFIB NFIC NFIL3 NFIX NFKB1 NFKB2 NFKBIA NFYA NGF NGFR NIPBL NKD2 NKIRAS1 NKX2-1 NKX2-5 NKX3-1 NLK NLRP2 NLRP5 NLRP7 NME1 NME2 NMU NNAT NNMT NODAL NONO NOS2 NOS3 NOTCH1 NOTCH2 NOTCH3 NOTCH4 NOVA1 NOX4 NPC1 NPM1 NPPA NPY NQO1 NR0B2 NR1H2 NR1H4 NR1I2 NR2C1 NR2C2 NR2F2 NR3C1 NR3C2 NR4A1 NR4A2 NR5A1 NR6A1 NRAS NRG1 NRXN1 NSD1 NSD2 NSD3 NSUN5 NTRK1 NTRK2 NTRK3 NTSR1 NUCLEOLIN NUP160 NUP98 OAS2 OBSL1 OGG1 OGT OLIG2 OPCML OPRK1 OPRM1 ORC2 ORC4 OSBPL5 OXT OXTR P2RX7 P3H2 P3H3 PA2G4 PADI4 PAF1 PAGR1 PARP1 PARP2 PAWR PAX2 PAX3 PAX5 PAX6 PAX7 PAX8 PAXBP1 PAXIP1 PBRM1 PBX1 PCDH10 PCDH17 PCDH20 PCDHB12 PCDHGA11 PCDHGC3 PCGF1 PCGF6 PCK2 PCNA PCNT PCSK6 PDCD1 PDCD4 PDE11A PDGFB PDGFRA PDGFRB PDGFRL PDHB PDLIM2 PDLIM3 PDLIM5 PDS5B PDX1 PDYN PEA15 PEBP1 PEG10 PEG3 PEMT PER1 PGF PGR PHB1 PHC2 PHC3 PHF1 PHF19 PHF2 PHF5A PHF6 PHF8 PHLDA2 PIAS1 PIK3CA PIK3CG PIK3R1 PIK3R2 PIN1 PITX1 PIWIL1 PIWIL2 PIWIL4 PKD1 PKM PKN1 PLA2G2A PLA2G4A PLAAT4 PLAG1 PLAGL1 PLAUR PLCD1 PLCE1 PLK1 PLK2 PMAIP1 PML PNPLA3 POGZ POLR1A POLR1B POLR1C POLR1D POLR1E POLR1F POLR1G POLR1H POLR2A POLR2B POLR2C POLR2E POLR2F POLR2G POLR2H POLR2I POLR2J POLR2K POLR2L POMC POMGNT2 PON1 POTEH POU2F2 POU3F4 POU5F1 PPARA PPARG PPARGC1A PPHLN1 PPIB PPM1D PPP1R13B PRAME PRAMEF1 PRAMEF2 PRAP1 PRDM1 PRDM14 PRDM16 PRDM2 PRDM5 PRDM6 PRDM9 PRDX2 PRDX4 PRKAR1A PRKCA PRKCB PRKCD PRKCZ PRKD1 PRKN PRL PRMT1 PRMT5 PRMT6 PRMT7 PROM1 PROX1 PRSS21 PRSS3 PSEN1 PSMA4 PSMB5 PSMB8 PSPC1 PTBP1 PTCH1 PTEN PTGDR PTGER2 PTGIS PTGS2 PTH PTH1R PTHLH PTK2 PTPA PTPN11 PTPN13 PTPN22 PTPN6 PTPRC PTPRD PTPRG PTPRO PTPRR PTPRT PTTG1 PURA PWP1 PYCARD QKI QSOX1 RAB25 RAB6C RAC1 RACK1 RAD21 RAD23B RAD50 RAF1 RAG2 RARA RARB RARG RARRES1 RARS1 RASAL1 RASD1 RASEF RASGRF1 RASSF1 RASSF10 RASSF2 RASSF5 RASSF6 RB1 RBBP4 RBBP5 RBBP7 RBL1 RBL2 RBM39 RBMX RBP1 RBP7 RBX1 RCAN1 RCOR1 RDX REC8 RECK RELA RELB RELN RESF1 REST RET RFC1 RFC3 RFX1 RGN RGS2 RHOA RHOB RHOT2 RHOXF1 RIF1 RIGI RING1 RIOX2 RND3 RNF123 RNF2 RNF20 RNF40 ROR2 ROS1 RP2 RPS27A RPS6KA5 RPS6KB1 RREB1 RRP8 RSF1 RTCB RTL1 RTN4R RUBCNL RUNX1 RUNX1T1 RUNX2 RUNX3 RXRA RYBP RYR1 S100A12 S100A4 S100A6 S100A9 S100B SAFB2 SALL1 SALL4 SAMD14 SAMHD1 SAP130 SAP18 SAP30 SAP30BP SAP30L SAT1 SATB1 SCG5 SCGB3A1 SDCBP SDHB SDHC SDHD SEC23B SELENBP1 SEMA3A SEMA3B SEPTIN9 SERPINA3 SERPINB1 SERPINB5 SERPINE1 SERPINH1 SET SETBP1 SETD1A SETD1B SETD2 SETD4 SETD7 SETDB1 SETDB2 SF3B1 SF3B2 SF3B3 SF3B5 SFMBT1 SFN SFPQ SFRP1 SFRP2 SFRP4 SFRP5 SFTPA1 SGCA SGCE SGCG SGF29 SH2B3 SHANK3 SHC1 SHC2 SHH SHMT1 SHOX SIN3A SIN3B SIRT1 SIRT2 SIRT3 SIRT4 SIRT5 SIRT6 SIRT7 SIX3 SKA2 SKI SKP2 SLBP SLC16A1 SLC18A2 SLC19A1 SLC1A2 SLC22A1 SLC22A3 SLC23A2 SLC25A1 SLC25A19 SLC25A4 SLC26A2 SLC26A3 SLC26A5 SLC2A1 SLC34A3 SLC35A2 SLC35E3 SLC39A6 SLC5A5 SLC5A8 SLC67A1 SLC6A2 SLC6A3 SLC6A4 SLCO1B3 SLFN11 SLIT2 SLTM SMAD2 SMAD3 SMAD4 SMAD7 SMARCA1 SMARCA2 SMARCA4 SMARCA5 SMARCAD1 SMARCB1 SMARCC1 SMARCC2 SMARCE1 SMC1A SMC3 SMC4 SMCHD1 SMO SMOX SMPD1 SMS SMYD2 SMYD3 SMYD5 SNAI1 SNAI2 SNCA SNCG SNRPN SNURF SNW1 SNX25 SOCS1 SOCS2 SOCS3 SOD1 SOD2 SOD3 SORBS2 SORT1 SOST SOSTDC1 SOX1 SOX10 SOX11 SOX17 SOX2 SOX21 SOX4 SOX9 SP1 SP3 SP7 SPAG9 SPARC SPDEF SPHK1 SPHK2 SPI1 SPINT2 SPMAP2L SPOCK3 SPP1 SPRY2 SPTBN1 SPTBN2 SQSTM1 SRARP SRC SRCAP SRD5A2 SRF SRPK1 SRRT SRSF2 SRY SS18 SSBP3 SST SSTR1 SSTR2 SSX1 SSX2 ST6GAL1 STAT1 STAT3 STAT4 STAT5A STAT5B STAT6 STC2 STIM1 STK11 STK3 STK38 STK39 STK4 STMN1 STPG4 STRAP STX16 SUDS3 SULF1 SULF2 SULT1A1 SUMO2 SUMO3 SUPT3H SUPT6H SUV39H1 SUV39H2 SUZ12 SVOPL SYK SYN2 TAC1 TACSTD2 TADA3 TAF1 TAF10 TAF11 TAF13 TAF15 TAF1A TAF1B TAF1C TAF1D TAF2 TAF3 TAF4 TAF5 TAF5L TAF6 TAF6L TAF9 TAL1 TAP1 TAP2 TAPBP TASOR TBC1D16 TBP TBX5 TBXA2R TCF12 TCF21 TCF3 TCF4 TCF7 TCF7L2 TCL1A TDG TDRD3 TERF2 TERT TES TET1 TET2 TET3 TEX15 TFAP2A TFAP2C TFF1 TFF3 TFPI2 TG TGFA TGFB1 TGFB2 TGFB3 TGFBI TGFBR1 TGFBR2 TGIF1 TGM1 TGM2 TH THAP10 THAP11 THBS1 THBS4 THRAP3 THRB THY1 TIA1 TIMELESS TIMP1 TIMP2 TIMP3 TKT TLE1 TLR2 TLR3 TLR4 TLR7 TLR8 TMEFF2 TMEM106B TMEM130 TMEM176A TMPRSS2 TNF TNFAIP3 TNFRSF10A TNFRSF10B TNFRSF10C TNFRSF10D TNFRSF1B TNFRSF6B TNFRSF8 TNFSF10 TNFSF11 TOP1 TOP2A TOP2B TOX3 TOX4 TP53 TP53BP1 TP53BP2 TP63 TP73 TPM1 TRAF3 TRAPPC9 TRIM22 TRIM24 TRIM25 TRIM27 TRIM28 TRIM33 TRIM37 TRIM43 TRIM48 TRPA1 TRPM5 TRPV4 TRPV5 TRRAP TSC1 TSC2 TSHR TSPAN32 TSPO TSSC4 TTC9B TTF1 TUBA1B TUBB3 TUBB4A TUSC1 TWIST1 TWIST2 TXN TXNIP TYMP TYMS U2AF1 UBD UBE2A UBE2B UBE2D3 UBE2L3 UBE2L6 UBE2N UBE3A UBTF UCHL1 UFC1 UGT1A1 UGT1A6 UGT2B7 UHRF1 UHRF2 ULK4 UNC5C UQCC1 UQCRH UROD USF1 USP1 USP16 USP21 USP22 USP49 USP7 VAMP7 VAPA VAV1 VCP VDR VEGFA VEGFD VGF VHL VIM VLDLR VPS39 WAS WBP2 WDR20 WDR5 WDR77 WEE1 WFDC3 WIF1 WNK1 WNK2 WNT1 WNT2B WNT5A WNT7B WRN WT1 WTAP WWC1 WWOX WWTR1 XAF1 XAGE1A XAGE1B XBP1 XIAP XPC XRCC5 XRCC6 YAP1 YBX1 YEATS2 YWHAQ YY1 ZAR1 ZBTB7B ZDBF2 ZEB1 ZEB2 ZFP57 ZGPAT ZHX2 ZIC4 ZKSCAN7 ZMYM4 ZMYND10 ZNF148 ZNF214 ZNF215 ZNF263 ZNF296 ZNF331 ZNF335 ZNF445 ZNF597 ZNF671 ZNRF3 ZPBP2 ZSCAN4 ZZZ3

Column: DataSheet_1.xlsx-Table_S5-Supplementary_Table-S5_The_correlation_between_epigenetic_genes_and_lncRNAs
Genes (119): ALB ARID1A ARID4A BAHD1 BAP1 BAZ2A BCL11B BCL2L1 BCL6 BRD9 CASP8 CCND1 CCND2 CD34 CD44 CD7 CDK2 CDKN1B CHD3 CHD4 CHD8 CREB1 CTLA4 CUL7 DEK DLK1 DOT1L DPY30 DRD2 E2F1 EGFR EHMT2 FGFR1 GATA3 GDNF GNAS GPC3 GRHL2 HDAC1 HDAC3 HDAC5 HDAC6 HLA-G HNF1B HNF4A HSP90AA1 IFNG KAT2A KAT5 KDM2A KDM6B KMT2B KMT2D LOXL2 MED12 MFN2 MTA1 MTOR MYBBP1A NCOR2 NFE2L2 NME1 NR3C1 PAGR1 PHF1 PKN1 PLAG1 POLR2H POLR2K PWP1 RASSF1 RBL2 RNF40 RUNX3 SAP18 SATB1 SETDB1 SF3B1 SGCE SIN3B SIRT6 SIRT7 SMAD2 SMAD7 SMARCA4 SMCHD1 SP1 SPI1 SRC STAT5A STAT5B STAT6 STX16 SUPT6H SUV39H1 SYN2 TAF1B TAF1C TAF1D TAF6L TCF3 TCF4 TCF7 TCF7L2 TERT TET2 TFF1 TIMP2 TLR4 TNFSF10 TOP1 TRRAP TSC2 UBTF USP16 USP21 VHL XIAP ZNF445

Column: DataSheet_1.xlsx-Table_S8-Supplementary_Table-S8_Differentially_expressed_gene_results
Genes (309): ABCA7 ABLIM1 ACAP3 ADAM8 ADAP1 ADAT3 ADISSP ADM5 AEN AICDA AIM2 AKR1C3 ALDH2 AP2A1 APOBEC3B APOD ARHGAP17 ARID3A ARMC12 ARRDC4 ASB13 ASPN ATP6V0A1 ATP8A1 B4GALT2 BCL2L10 BMF BRSK1 BSPRY BTBD19 C19orf18 C1QA C1QC CA2 CALR CAMP CARD11 CCDC186 CCL19 CCL21 CCL5 CD2 CD3D CD3G CDHR3 CELSR3 CEP290 CHKA CLDND2 CLEC2B CLIC2 CLMP CMPK2 CMTM5 CNDP1 CNTNAP1 COL10A1 COL9A2 COXFA4L3 CPE CPNE3 CST1 CSTA CTHRC1 CTSZ CXCL14 CYB5R2 CYP1B1 D2HGDH DDX11 DNAJB13 DTHD1 DTX3 DUSP15 EDNRA EFNB2 ELF1 EML6 EPHA10 EPN1 ESCO1 FAAH FAM111B FBXO44 FCHO2 FCRL2 FLRT1 FMNL2 FNDC1 FOXP1 FRMD6 FUT8 FXYD7 GIMAP7 GJA1 GNAZ GNG8 GPM6A GPT2 GRB7 GZMK H1-4 H1-5 H3C2 HCK HMCES HNF1B HPDL HYOU1 ICAM5 ICOS IGFBP4 IGSF6 IGSF8 IL12A IL17RB IL18 IL40 IL6ST IL7R IRF4 ITGA6 ITGA7 ITGAV JADE3 JUND KCNK12 KCNN4 KIAA0040 KIFC2 KLF16 KLHDC3 KLHL24 KLHL6 KLK6 LAIR2 LCN2 LENG8 LGALS2 LIMA1 LIMD1 LIMD2 LMO2 LPCAT4 LTBP1 LTF LUM LXN LYSMD2 LYZ MAMDC4 MAPK12 MAZ MFAP4 MIS18BP1 MISP MME MS4A7 MT3 MYBBP1A MYO6 MYOCD NAPSA NFATC4 NHLRC4 NIBAN3 NLRC5 NLRP4 NOC2L NOMO3 NRIP1 NRSN2 NT5DC2 NUCB1 OAT OR2B6 OSBPL8 P2RY12 PALLD PAQR6 PARP15 PARP3 PCBP4 PDGFD PDGFRL PI16 PIGR PIGS PIK3CG PIK3R1 PIM1 PIM2 PITPNM2 PKM PKN3 PLCXD1 PLEKHF2 PLS3 PLTP PLXNA3 PMEPA1 PNMA6A POLQ POSTN POU2F2 PPM1G PPP1R15A PPP1R1B PRDM15 PRKACB PRKAR2B PTGES2 PTPRC PTPRN2 QPCT RAB3GAP2 RARRES1 RBL2 RCAN3 RECQL4 REG1B REG3G RESF1 RGS13 RGS18 RNF183 ROBO1 RRAS2 RRP9 RSKR RSRC1 S100A1 S100Z SATB1 SCAF1 SERPINA9 SFN SFRP2 SFTPB SH2D1A SHISA8 SIGLEC15 SLAMF1 SLC12A8 SLC17A9 SLC1A1 SLC1A5 SLC29A1 SLC38A5 SLFN5 SLX4IP SMC3 SMKR1 SNAPC4 SNRNP40 SNRNP70 SPIB SPINK2 SPTBN2 SRM SSBP2 SSPN STAG3 STAP1 STX11 STXBP6 SUGCT SULF1 SYP TAGLN3 TAS1R1 TC2N TFF1 THNSL2 TMEM125 TMEM47 TMT1B TNFAIP6 TNFRSF13B TNFRSF17 TNFSF13B TOMM40 TOP1 TOP6BL TOX TP53INP1 TPR TRAT1 TRIM23 TRIM46 TRPM2 TTC9 TUBA1A TUBB4A UBASH3A UHMK1 USP12 USP51 UTS2R VAMP2 VNN2 VPREB3 WDR6 XK ZBTB32 ZBTB38 ZFP92 ZNF275 ZNF385C

Column: DataSheet_1.xlsx-Table_S11-Supplemenary_Table-S11_Gene_alterations_in_the_TMUCIH_validation_cohort
Genes (46): ACTB B2M BCL11A BCL2 BCL6 BRAF BTG1 CARD11 CCND3 CD58 CD70 CD79B CIITA CREBBP CXCR4 DTX1 EBF1 EP300 ETV6 EZH2 FAS GNA13 H1-2 H1-3 H1-4 H2AC17 KMT2D LYN MEF2B MYD88 NOTCH2 PIM1 POU2F2 PRDM1 PRKCB PTEN SGK1 SPEN STAT3 STAT6 TBL1XR1 TMSB4X TNFAIP3 TNFRSF14 TP53 ZFP36L1
